Paper: PMC13771964
Source: Rummagene, which extracts columns of genes from supplementary tables. Genes are given as human symbols even where the study used another organism, and not in the table's order.

Column: v1.xml-Table_1-Unnamed_0; v1.xml-Table_1-Unnamed_1
Genes (13): SUPT3H, SCIN, MYO5A, APBB2, JAK2, MAD1L1, IL1RAP, PCED1B, ALS2CL, SPECC1, HMGA2, SYNE3, CLIC6

Column: v1.xml-Table_2-Protein_name
Genes (19): STARD10, DHX58, SLC25A20, PARS2, TBC1D1, HERC6, UPP2, PLEKHG2, ZNF106, MX2, ACP5, TAF9, IFIT2, CMPK2, IFIT3, NOL12, ARG2, CDK11A, OAS1

Column: v1.xml-Table_A3-RNA_ID
Genes (13): PLXNB1, ECE1, JAK2, ACTB, MYO5A, SYNE3, SACS, HMGA2, GAPDH, APBB2, YWHAZ, MAD1L1, MMP16

Column: v1.xml-Table_A4-Unnamed_0
Genes (35): CACNA1C, SH2D2A, NKAIN1, CLIC6, JAK2, BTN3A1, MAD1L1, MMP16, CCDC15, MYO5A, SPECC1, PCED1B, ACER3, CCDC191, ABTB2, HMGA2, FER1L6, PLXNB1, SCIN, H4C15, TRIM39-RPP21, PPP4R4, SUPT3H, IL1RAP, SYNJ2BP-COX16, ENDOU, FAM184A, SACS, ALS2CL, ECE1, APBB2, DGLUCY, UBE4B, SYNE3, DMGDH

Column: v1.xml-Table_A4-Unnamed_2
Genes (33): MAD1L1, IL1RAP, FAM184A, DGLUCY, CLIC6, H4C15, DMGDH, BTN3A1, SACS, ACER3, MMP16, JAK2, MYO5A, CCDC191, CACNA1C, HMGA2, ALS2CL, APBB2, SPECC1, SYNE3, ECE1, PPP4R4, PCED1B, NKAIN1, CCDC15, SUPT3H, UBE4B, PLXNB1, ABTB2, FER1L6, SCIN, ENDOU, SH2D2A

Column: v1.xml-Table_A7-Gene_symbol
Genes (109): TRIM21, PNPT1, HERC6, IFI27, IFITM3, CASP1, REX1BD, SELENOW, OAS3, RNF213, RND3, XAF1, APBB2, PSMB8, MX1, WARS1, TAGLN, LAP3, CMPK2, STARD10, RTTN, NOL12, CXCL11, BST2, PARS2, TAF9, TAPBP, PSMB10, FAM174B, ARG2, UBA7, MX2, FLRT2, SMIM13, ANKRD54, HMCES, EHD3, RIGI, PLSCR1, TAP1, HERC5, CDK11A, MAST4, PARP14, FBXO6, IFIT3, NT5E, IL18R1, B2M, PARP10, MIS12, TAP2, THBD, IFI30, SDSL, ZNF106, UBE2L6, LZTR1, STAT1, HELZ2, DTX3L, TYMP, LGALS9, SLC15A3, LAPTM4A, ISG15, IRF9, TNS1, DTNBP1, SP140L, OAS1, PSMB9, METAP2, CTSH, DHX58, EIF2AK2, UPP2, GBP4, DDX60L, TBC1D1, PARP9, UNC93B1, LETM1, POLR1D, AGRN, IFI35, NMI, NEK1, EFCAB14, PLEKHG2, PGPEP1, ACP5, FBXO21, IFIT2, STAT2, SAMD9, TSPAN18, SLC25A20, TRIM14, TDRD7, TMOD2, DDX60, IRF7, OAS2, SAMD9L, SAMHD1, ISG20, EPSTI1, SKA1
